Paper: PMC3473312
Gene lists read by software from the paper's tables and supplementary files (Rummagene). Names were converted to human gene symbols, whatever the organism studied; row order is not kept.

Column: 1471-2164-13-297-S3.pdf-0-Unnamed_0
Caption: to be monophyletic hence it is divergent enough to obtain significant results (Figure 2) [17,**3**]  Additional file 3 Figure S3. List of Opisthokonta specific proteins identified by the 4 way comparative genomic analysis. Among the 320 proteins specific to H. sapiens and S. cerevisiae that were found by comparative genomic analysis, 245 proteins were confirmed and kept for further GO Term Enrichment analysis and 75 proteins were rejected. To identify the biological processes in which these 245 confirmed proteins were involved, we used the S. cerevisiae Gene Ontology (GO) annotation database and we also manually searched the SGD (Saccharomyces Genome Database) database. We highlighted the proteins involved in membrane trafficking (in red), in cytokinesis (in yellow), in metabolism (in chartreuse green), in trafficking and cytokinesis (in orange), in trafficking and metabolism (in khaki green), in metabolism and cytokinesis (in light green) and in the three processes in black. The proteins that did not belong to any of these catagories were highlighted in grey for the proteins involved in other biological processes and not highlighted proteins are of unknown function  Click here for file
Genes (68): AADAT, ANK2, AQP9, BTF3, CEP95, COX19, DCLK3, DNLZ, ERG28, FBXW7, FLAD1, GART, GRAMD1A, GTF2H1, GTF3C3, HSD17B11, HSF4, IPO9, KDM5C, MAF1, MTFMT, NOLC1, NPLOC4, NUP93, NUP98, PAAF1, PAFAH1B1, PBLD, PDE12, PFDN2, PGA5, PGC, PI4K2B, PKNOX2, POLL, POLR2D, POP4, PPP6R1, PRKAB2, PRKAG2, PRKCSH, PSPH, PTPRC, RANBP2, RANGAP1, RANGRF, RCE1, RDH14, RPRD1B, RPS28, RTL1, SKIC3, SLC25A21, SLC35H1, SLMAP, SMARCB1, SURF1, TBCE, TCF25, THUMPD1, TMED9, TPK1, TRAPPC4, TSSK6, UQCC1, VDAC3, ZDHHC17, ZNHIT6

Column: 1471-2164-13-297-S3.pdf-0-Unnamed_1
Genes (109): AADAT, ADSL, ALLC, APEX2, ATG2B, ATPAF1, AVL9, BLMH, BLTP1, BUB1, C2orf76, CAMKK1, CDA, CDC14A, CDYL, CHCHD4, CNDP1, CNDP2, COQ7, COX5A, CPA4, CRAT, DEPDC5, DOT1L, DYNC1H1, EMC4, ENDOG, EPC2, EPN1, EPS15, ERG28, FIP1L1, FNBP1L, FOXJ1, FOXK2, FOXL2, GATA4, GATA6, GCLC, GET4, GGA3, GGPS1, GORASP1, GYG2, GYS1, HAAO, HCCS, HEATR5A, HGH1, HNRNPD, HSCB, HSD17B7, IDO2, IP6K1, IP6K3, IQGAP3, KDM2A, KLF11, KLF16, KMO, KYNU, LIPT1, LSM12, LYRM4, MAN2C1, MRM2, MRPS5, MTAP, MTFMT, MTHFS, NACA, NALCN, NAPEPLD, NPRL2, NUP155, PARS2, PCSK7, PDCD6IP, PGC, PGGHG, PM20D1, PNPLA7, POLG, PPOX, PPP1R3C, PSMD9, SDHAF2, SDSL, SFXN5, SH3D19, SIGMAR1, SLC16A12, SLC16A3, SLC27A2, SLC43A3, SLC7A9, SMPD2, SNRPA, SNX8, SRF, STAM2, STRIP1, SURF4, TMED5, TMED9, TMLHE, TRAPPC1, ZCCHC7, ZNF593

Column: 1471-2164-13-297-S3.pdf-0-Unnamed_2
Genes (95): AARSD1, ABHD11, ACOT8, ALDH18A1, ALPG, ARHGAP23, BIN3, CHMP5, CPT2, DHRS7B, DIP2B, DOCK3, DUSP14, EXOC6, FAF2, FLAD1, GID4, GOLPH3L, GRB2, GTF2A1, HDLBP, HSD17B11, IMPACT, KDSR, KLF1, LHX8, MAGT1, MDP1, MNAT1, MRPL58, MUSTN1, NCBP1, NCOR1, NDC80, NUP107, NUS1, OGFOD1, ORC4, PAN3, PARL, PBRM1, PCBP3, PCSK9, PDCD6, PDE4B, PEMT, PEX13, PGS1, PIGZ, POLL, POLR3F, POMT2, PPP1R3C, PPP6R1, PRELID1, PRUNE1, QPCT, RANBP10, RMND1, RPL22L1, RTN4IP1, SAMM50, SEC62, SETD6, SLC33A1, SLC35B4, SLC35G1, SNX3, SORCS2, SORL1, SORT1, SRXN1, STX12, STXBP5L, SUB1, SUPT3H, TAGLN3, TANGO6, TCP11L2, TDP1, TEX261, THADA, THNSL2, TIGD3, TIGD4, TIMM13, TOMM70, TRMT44, TSEN34, UBR2, UQCRB, VPS39, VPS8, WDR24, XPA
